Paper: PMC10881750
Gene lists read by software from the paper's tables and supplementary files (Rummagene). Names were converted to human gene symbols, whatever the organism studied; row order is not kept.

Column: fpsyt-15-1266132.nxml-Table_2-ICD-11
Genes (9): C12orf57, C2, C3, C4A, C5, C6, C7, C9, PLEKHM1
